Paper: PMC10172764 (part 6 of 7)
Gene lists read by software from the paper's tables and supplementary files (Rummagene). Names were converted to human gene symbols, whatever the organism studied; row order is not kept.

Column: LSA-2023-01962_TableS7.xlsx-gnomADHOM_ZDNABERT-1000-gene_symbol
Genes (991): CALHM1 KRT6C KRT33A EPHA1 ARHGAP8 MYL11 NUTM2B L3HYPDH CCNL2 DPYS HAS1 CFAP46 FUT2 PCDHGA10 RAI1 HUWE1 SGK2 GAS2L1 IQCN SYDE1 HMCN2 SLC33A2 CALHM2 TRPM2 PCDH15 ACOX3 PRR5-ARHGAP8 ANKK1 CDC34 MIB2 PFN1 B3GNT6 PFKP PDE3B TBC1D8 CCDC13 C2CD4B DPEP1 AKR1C1 HHIPL1 PKD2L1 CATSPERG HLA-DRB5 OTOA TCF3 SLC2A4RG LOXL2 COXFA4L3 GZMM DFFB SORBS1 COIL GCAT CNKSR1 LILRB3 GPR87 DHDH ABCA6 NPRL3 GRM6 MESP1 RSPH6A AGAP6 PI16 PTPRH HELZ2 VWA2 TMEM143 C11orf71 SIGLEC5 EME2 KLK12 ADRM1 PCSK6 LCN9 ARSJ TRPV4 DOK3 HBA2 RALGDS ACOT8 PGPEP1L UGT1A8 LPAR1 LRRC26 CD55 TUBB3 IRX6 FBXW9 PIF1 IGSF22 ARRDC2 RGS11 EP400 XIRP1 COL6A2 SATL1 RSRP1 AGAP1 ITGA3 NTN3 NQO2 UBA7 DPEP2 PLCH2 IGFALS DCXR CALHM6 MYO7B OPN4 CGNL1 SIGLEC1 TVP23A ERN2 LMF1 UCN2 NPFFR2 IDUA CLMN SLC25A41 GRAMD1A LILRA3 TTC38 FCHSD1 CETP KRT76 DNAAF8 HOXB7 CCDC183 APOBEC3G FIBCD1 ACOT1 IGSF8 PRPH TSLIG2 TOR3A MST1 WASHC2A ADSS1 NOL3 FCER2 KRI1 SOAT2 CNGA4 MYBBP1A KLHDC9 HSD17B8 SEC14L5 FBXO24 RNF151 VCPKMT SNX32 PCSK9 BID GRIN3B MPO ZNF598 TMPRSS6 FAAP100 UNC93B1 MICALL2 RIBC2 PPAN-P2RY11 SEMA4C FTCD ENO4 IGFBPL1 NALCN PADI4 DDX41 DMKN COPZ2 MFNG PARP3 GADL1 CCDC17 CLEC18C OCEL1 SCARF2 KLHDC1 LRIG1 HTR3C PHETA2 C11orf21 CD22 SLC26A1 ORAI1 P2RX3 EPPK1 LOXL4 CCDC154 C4A POLDIP2 COMTD1 ABCC11 LILRA4 KCNH6 RBMX TPRA1 KALRN TMED3 COL6A1 SRRM3 UQCC6 DOCK1 LTBP4 RTN4R NT5C1B-RDH14 SYT8 C1orf159 NAPSA FNDC7 C8G CHPF2 IL3RA SLC4A10 HGH1 MAZ SDCBP2 RPS6KL1 DOK7 PCDHGB2 ZNF831 XCR1 HGS CD1D PXMP2 MOK TCP11 SDC3 CCDC12 PILRA POMC OTOP3 HLA-DOA INCENP CELSR3 APOLD1 MRPS7 LRIG3 NKX1-2 KCNK15 DDO ADGRG7 EPS8L2 MYBPH IRAK2 BIN1 ALDH3B1 COQ5 GSTT2 SPNS3 FBLN7 HYI ECRG4 PADI2 NXNL2 NOMO3 SH3TC1 NLRC3 LGALS9 TSPAN32 ZNF83 SLC6A20 COQ2 MATN4 PPL SCARF1 EXO5 LAT2 COL16A1 CNTN2 LTF PHKG1 ZNF648 KLK15 B9D1 DNAI2 OTOF DCDC2B SAXO4 CCDC61 AFAP1L2 PTCHD3 HLA-DQA1 DNHD1 GPX7 ZFPM1 TMC6 CERS4 KCNAB3 ZNF675 NT5C1B FADS6 NEU2 KLK14 DGCR8 NAGK MXD3 OPLAH DBF4B COX6B2 HBM SLC16A8 ATP8B3 FSCN2 MMP9 PEX11G IL17RC GOLGA8B AREG ZNF251 ADCK2 MROH2A DEFA4 PODNL1 UCP2 MZT2A HGFAC OSCAR ADGRD2 SFTPD THBS4 COL23A1 BOLL PDAP1 CLMB PSORS1C2 ZNF274 FYCO1 RIOX2 ITGB2 GPX3 MOGAT1 CACNA1B CPXM2 PPP1R9B ARMC5 PPP1R36 LMF2 MUTYH SIGLEC10 MYO9A MADCAM1 RMND5B PTGDS LGALS9B PAQR6 STKLD1 PLET1 CTSW PI4KA TMEM43 ZBTB8B MRNIP MIGA2 DENND3 PLIN3 FHAD1 ASB10 ENKD1 ANKRD27 KLHL38 PPFIA4 CYP2A6 HRC ALDH2 U2AF1L4 AGAP3 ULK4 SPHK2 SLC67A2 TP53TG5 RAPGEF3 PRDM12 CAPN9 BICDL2 HDAC4 PPAN TSC2 INO80E TNXB SIGLEC14 SIX5 AR ADAMTSL4 RGP1 MGAM SRPK3 PMP22 GLB1L2 ZMYND15 PCDHGA12 PTGDR2 ABHD14B CEACAM7 MSLN DNTT MLPH MTCH1 GPHA2 CSKMT CD247 ALPG KRT33B NOXO1 ENDOV ZNF77 BIN3 MARF1 CLEC4F UNKL ABCC12 PPM1J CTSA PCDHGA9 KIF25 SLC26A11 KIR2DL3 NATD1 SYCE1L URAD KLK3 LMAN1L CHIT1 SAXO1 CBY2 ABTB1 PLD4 ALDH3A1 METTL27 R3HDM4 MFGE8 CEP63 PAK4 CEACAM4 MYBPC2 MMP23B ZACN SLAIN1 CELSR1 DNAH11 LSMEM2 MASP2 CFAP61 PASK OSBPL1A SAP18 RSAD1 PHKB CFAP100 OBSCN PSG1 DRD4 PCDHGB7 GBGT1 NBEAL2 TPRG1L OBSL1 UPB1 PYCR3 CORO7 LRRC46 TSPAN10 TSPO2 GNAS GSE1 LAMP1 IQSEC3 DUOXA2 PPP6C GH2 SIGLEC7 CTU2 CHIA TIMM23B PARP10 PAICS SARM1 PNPLA7 TYSND1 RNASEL SAMD14 CNTNAP3 PGLYRP4 ULBP1 AQP12A KRT77 SPATA2 ASTL CENPO ABCB8 CRHR2 UROC1 LEFTY1 KRT36 POLR1B THEM5 BPIFB3 PLAU CSNK2B MAD2L2 NAV2 CAPN15 EVPL SRRD PCDHA12 CPT1B PIK3R6 OLFML2A UGT1A5 GMPR EMC9 FGFBP3 ANO7 FAAP20 PKD1L2 NUP43 KIF19 APOBEC3B TAS1R3 ZC3H3 DMWD GSTT1 PCDHGA4 FGF22 CAPN2 SUSD2 PGBDF PCDHGA3 ADGRA2 C1orf56 SSBP4 TTC32 CC2D2A MYH8 ASB8 PRAG1 SETD9 ARSD GOLGA6L2 HLA-DQB1 PDE6B IGSF5 UBXN11 SACK1A DECR2 CSHL1 RDM1 TPO PLCB2 BAIAP2L2 NDUFB11 ATXN2 PTGDR TSPAN17 GCDH GATD3 ADGRB2 B4GALNT3 STAP2 PKP4 TSNAXIP1 EGFL8 CIB4 MUC6 KLHL25 PPP1R27 DENND6B MICA PLEKHG4B ITIH1 CFAP73 POTEI ISCU TMCC2 FPGS THOP1 MIIP GSR PKMYT1 EIF1 TMEM177 REXO4 NMRK2 RBPJL SYTL3 SPHK1 GDF15 EFCAB6 MYH13 OLFML2B LCN6 CYB5R5 MC1R CAVIN3 SLC6A18 TEKTIP1 NUMBL CORO7-PAM16 CSGALNACT1 CSNK1G2 CYP2D6 SPTBN5 EPS8L1 LARGE2 PXN SCGB3A1 CUL9 GRK1 TREX2 AMDHD2 CCZ1B TRPM4 MED16 GJB4 NTSR2 HECTD3 KANK4 P2RX2 CST2 OBP2B TREH SLC22A12 TEX26 ATXN1 ESYT1 HLA-DPB1 MMEL1 EXOC3L1 TEX22 C4orf50 KLHL35 EIF3CL TTLL10 DRC7 CSH2 RP1L1 PELP1 ZNF786 DDX51 PAFAH2 NDUFA13 ERICH6 CSF2RB IFI35 ASB16 NEUROD1 PCDHGB6 HK3 ZDHHC11B DPCD PLXNB2 PADI1 ZCCHC24 SELENOH UPK2 GPR39 MPRIP NEIL1 TRIOBP GAL3ST2 KCNN4 ALOX15 NOXA1 NLRP12 RBM27 APOBEC3H PANK1 P2RX5 RASSF1 PPIL2 HS3ST6 CFAP299 WDR27 UBR4 CLDN15 PEMT ACOT4 HYOU1 CORO6 MYL7 ACAD10 UNC45A ENPP7 CYBA FCN2 KIR2DL4 PCDHGA8 TNN FOXK2 MCM3 TNNT3 ARHGEF37 HLA-G ABHD15 TLCD2 SERHL2 BTNL9 RSPH10B CGB7 NINL CRIP1 GSDMA SPDYE1 HLA-B PHRF1 PPY SCIN TTC12 MAMDC4 SYNM UNC93A NOX5 TPSB2 ZNF585A PTPRN2 QPCTL PLCD3 NHERF1 HLA-A KRT31 C1QTNF8 CIMIP2C TOGARAM2 SULT1A1 LTBP2 ASPSCR1 PCDHGA7 FAM181A SAMD11 CTRB2 AP1G2 AQP12B EFCAB5 MIEF2 APOBEC3A CLEC11A CNTLN IL19 MYOM2 PCDHGA6 MESP2 DUS1L CRNKL1 DDX11 KRT81 HTT ADRB3 EIF3C TECTA BRICD5 GCGR CARD9 HSPG2 DRAP1 HAP1 DOCK6 SLC7A10 PRELID3A TRIM45 PDIA2 ITPRIP TTC34 ADPRH LGALS9C A3GALT2 DUSP16 RANGRF CRELD2 GFAP CD1B OC90 FAM53A P2RX6 SKOR2 UMODL1 RYK LCN12 EPN3 POLR2F ZBTB40 NUDT19 GSTM1 NOD2 PLA2G4D SLC49A3 ZNF875 NUDT13 HPR SUN2 EXOSC4 GALNT8 FN3KRP EVPLL MUC1 SLC34A3 OTOP1 FAM151A ADAM8 RHOD MROH6 ADGRA1 KATNIP CRIP2 PRRG2 CCDC125 FCRLB CAPG TMEM52 RETSAT KLHL17 S100A3 SPEG ENTPD2 SLC35E2B JMJD8 RNF32 CYFIP2 HLA-C TGIF1 KIRREL2 LRRC71 SLC15A5 PLEKHN1 SLC17A9 EEF2KMT CCDC138 EPHA10 CDH16 C1orf216 FOXN4 ACOT13 CLDN7 TCEA3 EPX MICAL2 TG PRKRA HLA-DQA2 CLEC18A COL7A1 MAPK12 KRTCAP3 NICOL1 GOLGA8A NEURL2 INSC DGKZ FBXO27 ACTR6 CBLC PDE6G AOC2 VSIG10L TK2 ANKRD30A LCN10 ATAD3B TUBGCP6 CLTCL1 LRRC14B VMA12 WDR87 FANK1 NUTM2E UNC5B SLC27A6 LMNTD2 SLC37A2 ZNF697 CCDC86 MAPK8IP2 CLCN1 WRNIP1 MEGF6 PARP4 SFXN3 CDK11A CCZ1 BGLAP ACSF3 H2BW2 WDR90 AGXT2 PCDHA10 NOC4L GDNF C10orf53 CD163L1 ATP12A DHRS1 SLC7A4 ABCA7 RFX8 OPRD1 FAM149A ZNF335 C6orf118 MYF6 RTP2 FBXW5 BCAM IDO2 MMP25 ATP2C2 CXCR3 NUTM2D DCHS2 IDI2 PLEKHG6 SPAG5 CIMAP2 DNAI1 CSF2RA PIEZO1 MRPL40 CES1 NADK GAS7 ADPRHL1 SELENOO CPEB2 PDCD6 FRMD1 INTS1 COL9A2 HPS4 GARIN5A PTCH2 EMC10 MTMR14 IQCE RIPK4 SULT1A2 MYOZ3 RSBN1 SKOR1 FBRSL1 MAST2 SPATC1 CRYGD AFF3 MLC1 SPATA33 SNRNP70 DLEC1 KRT27 PLEKHG2 AEBP1 PODN RNF224 VILL TMEM102 RNASE4 FCN3 CCDC40 KLK10 OPRM1 PLEKHG5 LTC4S SHISAL2B FCGBP COL20A1 MSH3 ARHGEF5 DNA2 CTBP2 NCF4 FKBP11 SEMA3G MEOX2 PLPPR3 POTEF ACTN1 RGL3 P3H3 DTNB NAA38 RANBP1 CLDND2 CABYR TEP1 AOAH HLA-DRB1 DNAH9 ELMO3 CAPN11 CYTL1 PLK5 PIWIL4

Column: LSA-2023-01962_TableS7.xlsx-gnomADHOM_Experimental-Unnamed_4
Genes (10): ADGRD2 GSE1 GRIN3B CD1D NTN3 HS3ST6 SLC34A3 DRD4 KLHL35 OTOP1

Column: LSA-2023-01962_TableS7.xlsx-gnomADHOM_Experimental-Unnamed_6
Genes (9): KLHL35 GSE1 NTN3 HS3ST6 ADGRD2 SLC34A3 OTOP1 CD1D DRD4

Column: LSA-2023-01962_TableS7.xlsx-OMIM_Morbid_Gene_Overlaps-Genes_with_OMIM_Overlap
Genes (636): USB1 BCAM MYH7 TNFRSF13B KISS1R TBXA2R FGF20 COL18A1 NLRP7 SFTPC PEX6 CACNA1F GZF1 DZIP1L DNAAF2 CFD BCL2 MVD APC2 FRZB COL7A1 MYO7A BRAT1 CEP78 USH1G RD3 SVIL GAMT CD46 HLA-DRB1 TXNRD2 HLA-DQB1 DUOXA2 FSCN2 DPH1 NTNG2 TUBGCP2 TOR1AIP1 BSG EXOSC3 AXIN2 IL17RC A2ML1 NDUFAF3 CACNA2D4 DCXR RFXANK SLC39A4 SLC4A11 MUC5B COL27A1 DNAH17 TRIOBP ZNF408 PNPLA6 CD79A COL17A1 TREX1 PXDN YARS2 MADD STXBP2 EDAR GNB2 ACD PUF60 INTS1 GNAT1 TRIO PISD ORC6 KLHDC8B ABCA7 ABCA2 LCAT MYH6 HS6ST2 HTRA1 SARS2 PRDM12 CORO1A GJB4 DRD4 STX11 CISH GPX4 ADAT3 CRTAP A4GALT NUP214 AP4E1 LAMA1 MKRN3 FANCA LAMA2 NPHP3 CAPN5 KCNV2 PCSK9 GTPBP3 PLIN1 TBX2 ITGA2B PCCB BLOC1S3 UNC45A CAPN10 MYO5B IFT140 ITGB4 PRKRA PPA2 MFSD2A SMPD4 JPH2 DCTN1 PLTP APRT TECTA NKX2-6 MRPS34 CACNA1S CDAN1 TBC1D4 SPTBN2 SLC22A12 VWF HMX1 PROZ NUP85 HSPB1 CCDC8 RAB18 CRYBB1 TSFM ALDH7A1 UNC93B1 KIF1C DLL3 KIAA1549 GRN RYR1 ERCC1 TTC7A MYD88 DYSF KANK1 AMN DNAJC30 GLUD1 ADRB3 PTPRJ DNAAF1 KRT86 HNRNPU GPT2 LRP5 FARS2 OTOF DOCK6 AQP3 MCM2 EVC PIP5K1C QRICH2 PRPH UPB1 RBCK1 CELSR1 GLI1 CYP21A2 SZT2 TCIRG1 GLI2 ECM1 TELO2 ALDH4A1 HPD MKS1 NUMA1 TRAPPC12 HERC2 FTCD TPI1 PKD1L1 KRT83 FRMD4A KLLN SLC25A1 CIITA PPCS ESR2 CACNA1D DNMT3A MLC1 FLAD1 POLR3A DDX11 SEMA6B DBH PHOX2B TENM4 PLEKHG5 DNAH2 PMFBP1 COMP HSPG2 TOM1 MEFV FEZF1 SH2B3 SLC67A1 ABCG5 KCNQ1 TFR2 TP53 RARS2 SLC7A9 SMARCD2 ACP2 ABCG8 INPPL1 ADCY6 FUT2 DDX41 MAN2B1 AMH IMPDH1 ITGB2 GUCY2D NLRP12 CARD9 LHX3 TUFM COLQ PLOD1 CANT1 SLC9A1 PANK2 RSPO4 PYROXD1 FOXRED1 CYP2D6 SLC9A3 SPEG MYBPC3 ERCC3 MMAB FKRP NPC1L1 HLA-A CPAMD8 GINS1 CD8A WFS1 CXCR2 PIEZO1 B3GALT6 TCF12 SBF1 F7 NAGLU PCNT CYP24A1 HLA-B AGPAT2 FECH GRIN2D TMIE WNT7A TCF3 CIB1 WDR11 ERCC6L2 HSF4 SLC26A8 GAA MRPS28 NPHS1 IGHMBP2 DHCR24 NHERF1 NOD2 SLC34A1 SGSH ATOH7 SDR9C7 ZAP70 LAT ITGA7 TYK2 GCGR SLC25A42 TRPV4 ASB10 IFT27 FGFR3 FUT6 TNXB TGM5 NRL ADAMTSL2 KDM4B WNT10A PRSS1 DNMT1 DNA2 RBPJ KCNA5 IQCE SACK1H CC2D1A SLC11A1 DHH HS3ST6 TBCD LZTR1 DNAI1 PNPLA2 GJB3 NEFH GDF1 OBSL1 GFI1B ADRB1 OVOL2 F12 RAPSN OTOG CRB2 ITPR3 KCNA1 CEL SLC6A9 MSX2 FAM20A RECQL4 MRPS7 LMAN2L OTUD6B THBS2 COX6A2 PRDM6 HTR1A CDH23 NIPAL4 RRP7A NDUFV1 XPC DNAH1 PRICKLE3 DNAI2 AHCY COL9A2 ATP2A1 SYCE1 TGIF1 BGN DNAAF3 ALPK3 ANGPTL4 CLN3 SLC5A2 GRIN1 OSBPL2 LTBP3 KRT71 SMAD6 LMF1 TAL1 PDGFB ESPN FAN1 P2RX2 FFAR4 SNAP29 LDHD TONSL HYAL1 MYH11 ADCY5 BCKDK PINK1 SLC34A3 GLRX5 GNMT IGFALS RNF213 PITPNM3 ADAMTSL4 RTEL1 SH3TC2 NPC2 NFIX LIPT2 APOA5 DDHD1 GUF1 TRMT1 PFN1 SLC27A4 IL17RD PCK1 TMPRSS6 CRLF1 TNFRSF11A UMOD CACNA1H SOD1 C4A CARS2 RASGRP2 CSF3R ZNF142 MC3R ABCC1 COA5 BLK CENPT CYBA MASP1 XPNPEP2 NEUROG3 CTSA MC2R MAST1 PTGER2 BFSP1 CUL7 FLNC MESP2 CPSF1 LTC4S PKD1 FGFRL1 TTC19 PROC DOCK8 CNTNAP2 MIB1 ERCC2 TUBB8 CATSPER1 KCNH2 SCNN1A GEMIN4 DDC LMNB1 CEP250 CD40 GIPC3 KCNC3 CDC45 ANKLE2 CSF1R MAD1L1 FAT2 ACE SPRY4 POR TBX19 PITX2 IRF7 GEMIN5 LSS DOK7 NTF4 OGG1 NDRG1 CPT2 SLC26A1 SYN1 HLA-C FUT1 LAMB1 SCN4A FGA MVK POLE HBA2 EVC2 CDT1 DLAT SLX4 PRKAG3 COL13A1 PRODH UNC13D NFS1 CHRNB2 LOXHD1 F10 CABP4 SUGCT ELP4 SCARB1 FBLN1 HLA-G NPC1 KCNQ4 CTU2 CORIN BMP1 KCNK3 ABCD4 TNFRSF4 KDM5C DSG4 MYO15A GAN TRPM4 GUSB LRP8 PI4KA CPN1 TPM1 H6PD PCYT2 BRF1 DGCR6 IKZF1 CDK10 ACBD5 FKBP10 ABCA3 IL17RA INSL3 DRD5 AXIN1 NBEAL2 RGS9BP SKIC2 MTRR MST1R TIMM50 COLEC11 ASAH1 SH3GL1 LRRC56 CDKN2A SARDH PADI3 ABCC8 ROBO3 POLG2 TNFRSF11B AGRN VEGFA PLEKHG2 ACTL6B TMEM231 CLDN14 MMP9 COASY CYP26C1 GPX1 FLCN NDUFS8 UROD CYP26B1 RIN2 GSN JAM3 KY AEBP1 ZIC1 TRAPPC2L EPHA2 HPDL APOE KLF1 DGCR8 ATN1 CTNS AMPD2 LRP2 PLAU COL6A2 DGUOK PRF1 NOTCH1 ALOX12B PRKCG KLF11 SEMA4A CYP1B1 CHMP1A TUBB6 ADAMTS10 RNASEH2B SIK1 EMC1 WNT1 OPLAH CHRNE NTHL1 UCP2 DTNA SPAG1 MYO9B ITGA3 CHUK SERPINE1 SRD5A3 ALMS1 AP5Z1 POMT1 BARD1 DACT1 MRPS2 P4HTM SLC19A1 P4HB IL4R HADH KLHL40 TRPM1 GCK ARHGEF1 PLEC DPP6 STRA6 TRAF7 BHLHE41 ZIC3 RAX2 HR MEGF8 NDUFS3 SPTAN1 IBA57 PRPF8 WIPI2 CHST6 AQP7 LHB

Column: LSA-2023-01962_TableS7.xlsx-OMIM_Morbid_Gene_Overlaps-Genes_with_OMIM_Overlap_1
Genes (156): CAPN10 SLC19A1 BMP1 ABCA2 DLL3 KLF1 DOCK6 IMPDH1 COL9A2 MYH6 FAM20A TUBGCP2 KCNC3 ITGB4 COL7A1 FKRP TRAPPC12 LMF1 ADAMTSL2 HYAL1 RBCK1 AMN IGFALS HTR1A PLEKHG2 FRZB PTGER2 MIB1 KCNA5 TNXB MVD MYO15A DCTN1 LTBP3 PITX2 ITPR3 TELO2 JAM3 TRIO GCK PLEC B3GALT6 ADAMTS10 HS3ST6 FFAR4 COL13A1 AEBP1 COL27A1 GIPC3 ATOH7 NTF4 CYP21A2 UMOD KLF11 ITGA2B CLDN14 THBS2 AMPD2 CHST6 SLC9A3 OTOF RAX2 AMH KY HLA-G SLC26A8 IKZF1 PROC NIPAL4 IL4R LHB DNAAF3 TBCD LAMA1 TCF3 SFRP4 NEFH DCXR STX11 LRP5 OBSL1 NPHS1 PIEZO1 P4HB AGRN PRPH TRPM4 FUT1 CDC45 SPRY4 GCGR GAMT H6PD WNT7A CDKN2A MST1R SACK1H WFS1 MAST1 PKD1 GDF1 HPDL SLC4A11 NKX2-6 AXIN1 SPTBN2 SMAD6 MESP2 ZNF469 PCSK9 COL18A1 NFIX ABCG5 SLC67A1 OPLAH CYP26C1 DRD5 JPH2 HSF4 SLC9A1 ADRB3 ROBO3 KRT86 SLC25A1 RGS9BP KCNV2 APOA5 DSG4 CYP1B1 COL6A2 CARD9 ABCG8 KCNQ1 MLC1 ITGA3 DRD4 KISS1R SPAG1 TPM1 KCNQ4 TNFRSF11B ABCC8 ARHGEF1 SLC34A3 KCNA1 LHX3 HS6ST2 FGFRL1 LAMB1 FAT2 KCNT1 RECQL4 DYSF FGF20 CYP24A1 ERCC2

Column: LSA-2023-01962_TableS1.xlsx-ZDNABERT_ССRE_GWAS-Mapped_genes
Genes (145): D2HGDH ACSF3 STAB1 PHF21A BCL3 ANXA5 BICC1 DPF1 SMAD1 TTC13 TEAD1 PITPNM2 MGMT BMP3 EXOC3L4 OXSR1 ALX1 ZFP36L1 AP3D1 LOXL1 SRP14 HOXC4 AXIN2 EMP2 ADGRB1 VHL TRIM66 ARID3A ABCB9 GATA3 ZHX3 CCND3 PEPD PRKAR1B CABLES1 LAMA5 PLXNC1 CHRNA2 PTPN1 NCOA7 PKDCC CCL25 RREB1 SLC37A4 MAD1L1 RMC1 CD247 TBX21 TEKT5 PKD1 MARK3 H2BC7 TNFSF14 CROCC2 HSPA12A ADAM19 TBX15 SMYD3 MAPK1 BCAM DOCK6 PIGQ CCND1 SBNO2 PBX1 PSTPIP1 HOOK2 GDF7 MPRIP NXPH4 PDE9A MC1R HHEX SH3PXD2A GJD3 RAP1GAP GIGYF2 TUBB3 CCBE1 BRD3 FBLN5 LCAT WDR90 B4GALNT3 WNT1 ALPK3 RASAL3 PAX7 ACE NOXO1 CHADL COLEC11 ILRUN SHBG CABP1 PLEC HMGA1 PLCG2 FLT3LG TBKBP1 MXI1 INSR CDKN1A PCSK9 CSGALNACT1 ERICH1 ATG101 ZFPM1 PGAP3 GSTM5 DNAAF1 PLCG1 COL27A1 NDUFA11 CDX1 AXIN1 SLC25A37 CPXM1 COL16A1 JAZF1 FGF11 DPY19L3 IER2 SACK1C PKNOX2 BMP4 BMAL1 FIBIN CHLSN RP1L1 MCC CISD2 CAPN2 TPCN2 SSBP4 CTU2 ADCY5 C11orf21 KCNH2 SYNGAP1 GGT1 CHST12 IFRD2 KLC1 CELF4

Column: LSA-2023-01962_TableS1.xlsx-ZDNABERT_ССRE_GWAS_sQTL-Mapped_genes; LSA-2023-01962_TableS1.xlsx-Experimental_ССRE_GWAS_sQTL-Mapped_genes
Genes (16): SRP14 SYNGAP1 PITPNM2 ILRUN PGAP3 CHADL MGMT ALPK3 C11orf21 CDKN1A AXIN2 SSBP4 PLCG2 TTC13 TNFSF14 ADAM19

Column: LSA-2023-01962_TableS1.xlsx-ZDNABERT_ССRE_GWAS_edQTL-Mapped_genes
Genes (44): SH3PXD2A MAPK1 CHADL PEPD IFRD2 SMYD3 AP3D1 TUBB3 ADAM19 ABCB9 NXPH4 TBX21 NDUFA11 IER2 CROCC2 WDR90 ARID3A HHEX CCL25 GGT1 KLC1 PLEC SLC37A4 ALPK3 SRP14 PHF21A BCL3 TNFSF14 COL27A1 PGAP3 PAX7 HOXC4 BCAM OXSR1 SYNGAP1 SSBP4 ATG101 HOOK2 GJD3 H2BC7 EMP2 PLCG2 CCND1 PITPNM2

Column: LSA-2023-01962_TableS1.xlsx-ZDNABERT_ССRE_gnomAD-pLOF-Unnamed_8
Genes (1169): UROD PYROXD1 ESR2 FGF11 CCKBR LRRN4CL ELL PLEC AASDHPPT PTPRN2 TNXB RNF207 GPR157 CCDC57 SLF2 ARHGEF16 CLEC14A FBXL8 GUF1 CELSR1 CENPT KIFC3 RPS6KB2 HERC6 ZIC3 NME3 SHCBP1L PAQR4 PNPLA7 UBASH3B SPTBN2 FPGS ZBTB45 LCN10 EGLN2 GABBR1 LRFN4 GALR3 PRODH2 UNK WNT10A TNFRSF4 RBFA LRP3 SIGLEC15 PDIA4 ZNF511 SLC25A6 ADCY5 CRLF1 PTPRN RSBN1 CDK10 NIT2 C3orf62 EVC2 ZBTB10 LRRC41 SIVA1 NBEAL2 ITIH1 FBXL18 IRX4 ADGRA2 BICDL2 UAP1L1 TPGS1 SNN LGI2 ISL2 TMPRSS2 PLXNB1 HLA-B CRACR2B AMER2 BHLHA15 CYP26B1 SDF2 BCKDK EPHX3 MMGT1 HDIP1 LCAT ECH1 NUDT19 MTFP1 HS3ST3B1 ANKLE1 ACSL1 PKD2 HADH LMTK1 FLII NKX2-8 LRRC38 MIB1 GRSF1 ESPNL IDUA B3GNT9 BAIAP2L2 VWF WHR1 HES6 TPI1 TTC6 PDLIM2 CSKMT BHLHE23 KBTBD13 GIPC3 AKR7A2 LSR SLC75A1 NCR3LG1 ISYNA1 CEP131 SNTB1 SCN4A LRRC14B ALDH4A1 SLC11A1 FLAD1 PRPH CORO1A DLAT GIGYF1 CERCAM PROCR COQ3 PCDHGB7 IZUMO2 LAMP5 CATIP ANKMY1 PLPP6 TSN SLC15A3 MNMIP1 ADRB1 FAT2 GPR143 INSIG1 GAL3ST2 C2CD2L PURB TRAPPC5 HOXA3 EMILIN1 SLC16A5 GAMT SURF2 FEM1A TEKTL1 FAM174C C1orf35 C8orf82 PIERCE1 CYB5D1 CARD9 HS6ST2 WNT16 SLC16A3 RBM12B NEU3 ACE IQCC SHC2 ARMH1 ZGPAT TGFBR3L RXFP3 LTBP3 HLA-DRB5 ANKS3 ERCC1 CYP1B1 SLC27A1 ZNF593 SLC39A4 CRKL BFSP1 FRZB HYAL1 PSD CROCC2 PPA2 POMT1 GEMIN7 PON2 SLC22A6 ITGBL1 NOXA1 ALKBH7 ZDHHC20 TBC1D17 GGN NGFR C10orf95 AMIGO3 MAN2B1 TRIM11 STAP2 HAUS2 TACC2 TMED1 CDKN2B KANK3 ASCL4 KDELR1 PDXP IGFBP2 DCP1B SMYD5 TNFRSF11B RECQL4 NOTO NLE1 BAIAP3 MASP1 PTX3 AOX1 SIGLEC10 CLTB BHLHE41 ZNF76 FICD CLDN23 TRIM46 WDR24 TTC38 DGKA OPLAH PI16 RALGDS OBSCN BRSK2 HLA-DQB1 PROC SNX32 SVIL GADD45G PSMB10 INPP5B F12 LY6D NAA38 KANK1 PRKCG SELENOS ROBO3 MNT HMCN2 TELO2 RPL3L ZNF786 TMEM190 HTR7 TM7SF2 CYP2W1 TMEM230 PASK RARRES1 NLRC5 INAFM1 KBTBD11 RCN3 HSPG2 PDCD7 INA MYO15A UNC13B SUMF2 MIF4GD MAST1 UMOD ARHGEF19 TGIF1 ZDHHC19 RASSF7 ACD SYNM ZNF709 VAV3 GADD45A IL17RC ORC6 ZNF672 BEST4 LRIT1 SYN1 PITPNM3 GPR25 YARS2 DYNLT4 UTS2R MFSD2B PANK2 DCAF13 C19orf53 SPHK1 GCK B3GNT6 PUSL1 RARRES2 HELQ BST1 CDC45 PHPT1 CCND3 TMEM128 LAD1 NPC2 TSTD1 MAN2B2 GLRX5 SLC6A9 PCDH8 NEFH DNAAF4 ITGA3 DCST1 NDUFAF3 LMNB1 STK35 PFN1 CCR10 SMAD6 GPX4 MRPS28 DPP7 CYP26A1 BTN1A1 NAGPA PEAR1 CHAC1 GSC2 NPFFR1 DGCR8 GDF7 SPCS2 GLUD1 ITGA2B DNLZ NTF4 NELL2 FAM120AOS ANKRD6 EHD4 MZF1 CCK KIAA1614 AGMAT ARHGAP27 GINS3 H2AJ QARS1 LTC4S CEL HBQ1 TXNDC11 KLK10 ZNF648 PTGER2 FBLN7 TOR1AIP1 MNAT1 SPRING1 NTSR2 CLDN7 CEP250 JSRP1 MROH6 DLEU7 C1QL1 RRP7A CCDC27 LRRC61 SLC49A3 ADAMTS10 TIMP4 SYCN IFT27 RHPN1 IFI30 AVPR1A PREX2 KLHL17 MRNIP CORO6 DDO SELENOM TUFM TMEM231 TRAPPC2L MYF5 NTAQ1 DMRT3 ZNF668 HOOK2 CNOT11 CD74 TENT5A IPPK SPAG4 KCNQ4 TOM1 CHEK1 HIRIP3 USE1 DIPK1B METTL27 FZD1 RAPSN ARHGAP45 GTPBP3 FCSK GNA14 MGAT4B SLC6A11 APBB1 MMP9 DGKD ARHGEF39 ENDOG SPSB3 EXOC3L4 EMX1 NOL7 TNFRSF18 LY86 MT1H KLLN CHUK PLPP7 MED24 KRTAP10-4 C2CD4A DENND6B AGAP3 TGFB1I1 ITPRIPL2 DMAC1 ANKRD23 MC3R IGFBP1 NAXD ZNF784 NHSL2 EME2 RPH3AL DCHS2 GSTP1 IRX6 PCMTD1 POLR3A RIN2 GPRIN1 MRPS34 PPP1CA HOXB5 RASAL3 POR LRRC26 BTBD17 CHPF LOXL1 A3GALT2 EXOSC4 KLHL21 VSTM2B CES4A MEGF6 ARHGEF26 TPM1 MTRR SYCE1L CRIP2 SLC26A8 EPSTI1 GPR135 AMPD2 ETV2 KLHL35 CDC20 RASD1 TPD52 FASTK DYSF PM20D1 NSMAF AIDA NAGLU ACOT2 APRT LIME1 NKX6-3 MOB3A MCOLN1 INTS1 ABHD15 TMPRSS6 MAZ SWI5 TBC1D10C SDCBP2 ISCA1 PLCH2 CDKN2A KRI1 ABCD4 HLA-F ANGPTL4 NEUROG3 RPS6KA4 TLX2 PLSCR3 EXOSC3 GCM1 CSF3R GSTO1 NELFCD KLC3 PPP1R3E SEMA4A ZNF385C CSMD2 LAT SLC25A42 SETMAR FRMD4A FNDC1 GTF3C5 NKX2-6 ARMH4 C6orf136 HS3ST3A1 GEMIN2 TOR4A THEM4 PPM1N TIMM17A FGF20 EHBP1L1 TBC1D4 ALOX15B SKOR1 PPARGC1A RAB44 CDC42EP5 SGSH CYP24A1 TYSND1 ARTN ABCA7 MRPS26 ARHGAP9 SNX22 LTK CMTM8 STMN3 BRICD5 PNMT MREG CHRNE GSAP NUDT16L1 EEF1D SAYSD1 RPRM ASIC3 PYURF DNAJB12 SRD5A3 CYP2A13 MICU2 CFD PFN3 OBSL1 HAPLN4 NUDT17 PCSK5 CD79A CLUH RXYLT1 SPTBN5 SARDH DNAJC30 AHSA1 MRC2 LRRC56 RHOBTB3 MOGS POLG2 IRAG1 TEAD2 TMPRSS9 NAT16 NDUFS3 UNC45A AEBP1 GALR1 TRPM1 KCNV2 IRF2BP1 IKZF1 OGG1 ENDOD1 ALDH3B1 COL27A1 VIPR2 TCF25 ADRB3 WDR11 SLX4 DDX54 DEPDC4 TPRN RGS9BP ATOH8 BEND5 TMEM151A PINK1 TTC19 FUT7 ING4 NMT2 CLN3 TIGD5 C9orf50 PRSS21 ALMS1 LRRC58 NCOR2 SLIT1 PSME2 HOXD1 SLC61A1 PTGER1 UBAP1L KLHL40 PEBP4 KCNV1 APIP TEDC1 ARID3C CDHR5 FFAR4 KCNH2 LRRFIP1 NDUFAF2 OTOP1 EML3 ARHGEF40 FREM3 DNASE1L2 BARHL1 MAP3K5 DNAH14 EEFSEC ASB2 HLA-DRB1 SLC6A18 PTPN7 TMX1 HSD11B1L CHLSN DNAH1 ERCC6L2 IBA57 UCKL1 FGFBP3 RYR1 COMTD1 PAQR6 NLRP6 CCDC90B SLC66A3 KCNK12 MRPL17 SNX20 KIAA1143 ADCY4 BCL2L12 GNMT RCCD1 PROB1 HSPB1 TOMM20L DNMT1 LAMA5 KCNH6 MYORG DBX1 DPEP2 MEGF11 TTC16 PYGM TRPM4 SPMIP8 PITPNM1 ADAMTS16 HAS1 SNAPC2 GAN LCMT2 ITFG2 CARNMT1 POLE4 TREX1 DLL3 MAP3K21 PTPMT1 PCSK4 CYP2E1 GPR149 CACNA2D4 BOK NDFIP2 NIPAL4 KLHL34 UQCC6 CHRAC1 SLC9D1 WNT8B ANKZF1 CPSF1 DDX19B ELP4 MMAB BTNL9 CNOT6L FOXF2 ATN1 SOX15 PCNT CCER1 ADAMTSL5 DHX58 STX4 CRB2 CRYBG2 EFCC1 SLFN12L TARBP1 KY SPSB2 SNU13 PSTK PLEKHA7 ACSS3 ADAMTS15 INSM1 PLOD1 HR GPR158 TMED4 PANK1 SLC67A1 VMO1 ACOT4 LINGO3 NFATC3 DRC8 GPRC5C BAD ERICH1 SLC27A6 TMEM143 ZNF689 MPST MLST8 DDHD1 SPATC1 SLC7A5 MCF2L BLOC1S3 PLPP2 HSD17B14 LAMB1 OTUD6B CYP26C1 ZNF799 DNAAF3 ZFR2 SAC3D1 PLIN1 SLC38A10 ZNF467 DZIP1L P3H1 SPEG NKX2-4 MZT2B HSF4 ASPDH HNRNPU PANX2 MAGEL2 GAREM2 KTI12 AMN SPAG1 PKP3 CCNP KLRG2 PRRX2 GLIS1 SLC35E1 ALDH3A1 CHDH ANO7 UNC93B1 NOP9 IL17REL RNH1 CFAP119 CRTAP ZFYVE19 DHH LAMA1 CD1D TTC9C IMP3 KIFC2 PTRH1 ZBTB7B STK32C OGDHL DPH1 NAV2 MRPS2 CITED4 CCN2 PRELID3A MBLAC2 TDP2 OXA1L HOPX KLF11 HLA-A ARHGAP28 TRIM35 RUNX1T1 CLU TMEM102 EPS8L1 EVX2 TMEM245 GDF1 RLN2 CDPF1 H2BC13 NMNAT3 PACSIN2 RUSC1 HOXD12 MAMDC4 AJM1 FBRSL1 RRBP1 MISP3 VDAC2 WDR86 FDXACB1 SSTR1 LACTBL1 ICAM5 BCL6B DRD4 PNPLA5 SYNJ2 KATNIP TMEM41A SPATA18 IGSF22 TNK2 PRSS33 MESP2 METTL17 PGLYRP2 UBASH3A NFIX TESK1 ATOH7 GPR62 FZD7 ZC3HC1 GALNT17 ATP8B3 MST1R CEP78 SIX5 CCDC74A MAN1A1 ESM1 FIZ1 WDR97 NUP210 MATCAP2 TMEM44 PMFBP1 SH2B1 ADAM32 FBXO22 MKS1 CHSY3 IFT140 CAPS RINL FADS1 HMX2 CIMIP2C HS3ST6 MATCAP1 PDF NDUFAF7 FAM13C COPE CORO1B NMRK2 YOD1 ANKRD10 GRM6 RASSF6 MRPL9 JMJD4 SEMA5B NDUFA7 EPDR1 MESP1 FEZF1 PCSK9 UCHL3 GPR4 LRP8 SBF1 CUL7 COL7A1 DUSP15 SEMA6C SAXO5 SLC27A3 SNED1 PRMT6 RNF224 TRPT1 NELFA SFT2D3 COX6A2 TRIM58 PPP1R3D SLC15A4 GLI1 TIMM50 RNF215 SCRT2 ANKRD2 APEH DOK3 FAT1 TFR2 MTHFD1 ZNF688 DTNA SORBS3 FSCN2 RBPJ CHADL SLC9A1 TRIM62 SLC22A1 ALDH7A1 KCNQ1 CD34 NKX2-3 CCDC102A TBX2 ANKRD24 OLIG2 SYT5 RPP21 PSKH2 ACOT1 LRRC45 DUS1L SPTAN1 WNT1 TEN1 KCNK13 GDF6 CREBZF C7orf25 BEST2 CD8A PLCB2 PTH2 MRPS11 CTDSP1 PARVG FBXO2 FBXL6 HYI ATOH1 LMAN1 FOXB2 SERPINE1 PDLIM7 HSP90AA1 SAMD10 DPEP1 RPP25 NUMA1 ASGR1 SHB ZYX CLDN9 C1QTNF8 GRIN2D CORIN OSCAR EID3 GP5 FAM20A KLF1 B3GNT3 INSM2 RASSF1 PHOSPHO1 NPTX2 RDH14 UBE2V2 TERF2 RPUSD3 SCTR PCDHGA10 KCNK7 DRC5 FCRLB ZNF703 LIPT2 SLC5A2 PPFIA4 AP4E1 PGGHG SLC16A11 FUT4 HDAC10 MYBBP1A SUGCT MRFAP1L1 FBXW5 CFAP74 MIB2 MSX2 LHX3 PRSS36 KISS1R LAYN CTU1 DOCK6 NPR3 INPPL1 ABCG5 ABCC8 MYOM1 ITPK1 PRPF8 COA5 PCDHB5 IQCE TMEM145 GSN DGUOK NDUFV1 ARRDC2 NOXO1 RBCK1 NPW S1PR5 MFSD6 CPT2 SSC4D REM2 CHTF18 PHOX2B MKRN3 CHID1 CUL9 TRADD AXIN1 MIDN ATP6V0E2 NAALADL1 DHCR24 TSFM MYADM AHRR JAM3 CCAR1 EGR4 SARS2 SYDE2 RNF150 EPB41L3 MST1 STAB1 MUC6 NLRP4 IGSF8 H2BC15 PRRT3 IFRD2 KCNC2 DNA2 FZD8 RRM2 NOP53 ALOX15 FZD5 GGH PROSER3 C1QTNF6 MAP3K6 CRYBB1 EVA1C PRLHR RHCG CD37 RSRP1 WNT6 GALNT12 ALDH16A1 PRKRA TTC22 NDRG1 ARHGAP39 TMEM42 COL18A1 C11orf96 WTIP CFAP61 AMH SLC66A1 NTN3 PTGDS MRPL43 SLC6A7 DNAI1 CCDC124 GPR6 TRABD2A MOCS3 B3GALT6 ESPN DNAAF2 NHERF1 CTSA POLR1A CBLN3 PRPSAP1 INHBE CALHM6 PLBD2 MAPK3 DACT1 PLD4 SLC10A4 ADGRD2

Column: LSA-2023-01962_TableS1.xlsx-ZDNABERT_ССRE_gnomAD-pLOF-Unnamed_9
Genes (1181): CRACR2B TESK1 FICD NOX5 SPHK1 CD74 DPH1 C7orf25 ATOH8 GP5 PCDHGB7 CERCAM PKP3 HAPLN4 TRPM1 CRLF1 ARHGAP27 SLC9D1 LAMA5 PANX2 MAP3K5 DGKD ALOX15B EID3 FEZF1 ANKRD24 SEMA4A IL17RC FAM174C ORC6 C8orf82 SAXO5 RPP25 APIP ZBTB10 MEGF6 OTUD6B PON2 EXOSC4 SYNM IGFBP1 NCR3LG1 NKX2-8 INPPL1 TACC2 RRP7A SHB SMAD6 NOXO1 KATNIP ARHGAP39 SLIT1 MAN1A1 F12 SNX32 FZD8 RECQL4 TPM1 TNK2 BTNL9 CCDC74A AMH CTU1 SDF2 ADAM32 LRRC41 OPLAH CMTM8 TPI1 WDR24 CCAR1 ARHGAP23 DGKA FZD7 DYNLT4 ATN1 ABCD4 CDHR5 FBXO2 NBEAL2 KTI12 NAGPA KCNK12 LGI2 MSX2 TMEM42 NOP53 FBXL18 IMP3 NKX2-3 HLA-DRB1 RYR1 MFSD6 PLPP6 GAN ADGRA2 CHRAC1 GRSF1 NDFIP2 EME2 PRPH CORO1B SLC39A4 UTS2R SYT5 GPR149 NLE1 SYDE2 MAP3K21 JAM3 NFIX TBC1D4 PROC IZUMO2 NOTO DNAH14 IRX6 PPP1CA CD8A LIPT2 ATP6V0E2 TXNDC11 PRKCG AMER2 CRYBG2 ADCY4 HOPX BICDL2 KISS1R KLK10 CLEC14A TCF25 TMEM143 ACE UNC93B1 BAD LCAT KDELR1 NPFFR1 NOXA1 LAMP5 ZNF76 ADAMTSL5 ASGR1 C10orf95 AP4E1 TNFRSF18 NPR3 EGLN2 PDXP PTPN7 TTC22 C11orf96 HLA-DQB1 DOCK6 MUC6 INHBE DZIP1L GPRC5C HOXB5 FRZB RALGDS PLCB2 FBXW5 RCCD1 SNN DCP1B ZFR2 BTN1A1 NELFA TUFM APRT TIMM50 C2CD4A B3GALT6 CHEK1 NMT2 PRKRA EXOSC3 CRKL GEMIN7 MST1 PLCH2 IDUA ANKRD23 EVA1C PRPSAP1 MOCS3 BFSP1 DYSF LRRC58 PITPNM3 ARHGEF16 HES6 AASDHPPT IPPK GRIN2D ANKRD10 MICU2 PTPMT1 KCNQ1 MOGS HAS1 CRYBB1 SLC26A8 SCN4A FBXL8 PPARGC1A UAP1L1 PKD2 TIMP4 RBFA TMEM245 FBXL6 DGUOK POLG2 TEDC1 ESR2 INSM2 TMEM145 SLC7A5 GLIS1 GPR62 GCK MRPS26 RNF224 ZDHHC19 RHPN1 CIMIP2C SLC38A10 SPATC1 EEFSEC RBPJ VWF GDF6 ALKBH7 B3GNT6 PUSL1 ZNF385C ALDH4A1 BHLHA15 BEST2 TNFRSF4 DEPDC4 CLU FPGS ARHGAP45 CCNP BCL2L12 DDX54 LAMB1 CEP78 SPRING1 SLC27A1 VMO1 SUMF2 GNMT FLAD1 SLC16A3 UBAP1L PLOD1 STK32C MZT2B CPSF1 SORBS3 NEFH FAT2 GADD45A CLDN9 NDUFAF3 ATOH1 LINGO3 PM20D1 BLOC1S3 NUDT16L1 NUP210 DPP7 TMEM231 TMPRSS6 BEST4 TENT5A ETV2 PYROXD1 CDC45 MASP1 SYCN CFAP119 TNXB COQ3 DNAAF2 TNFRSF11B NDRG1 FCRLB LCMT2 ZBTB45 FLII ENDOD1 RPS6KB2 LRRC61 FGF11 TBX2 BAIAP3 SPSB2 SURF2 COMTD1 PDLIM2 CSF3R IRF2BP1 DRC5 PROB1 PCDH8 ARHGEF40 AJM1 H2BC15 ATP8B3 ABCG5 PSME2 JSRP1 CHADL MAMDC4 ZGPAT NMNAT3 DNASE1L2 CDKN2A NAGLU TBC1D10C MED24 NDUFAF2 CCDC124 KLRG2 PTGDS GPR6 APBB1 EPHX3 GUF1 SKOR1 PNMT ABCA7 HSPB1 AIDA MMP9 ASCL4 CSMD2 SCTR TOR1AIP1 RNF207 DCST1 KCNC2 MAN2B1 METTL27 CDPF1 ENDOG MST1R SWI5 DRC8 CFAP74 MRC2 GAMT TIMM17A CATIP CEP250 FAM120AOS SAC3D1 LRP8 NELFCD HYI SSC4D LRRC14B RARRES2 ALDH7A1 HMCN2 DACT1 CCDC90B GPR25 PDCD7 CCDC102A CCDC27 RNH1 PFN3 SARDH KLHL40 C1QTNF6 EGR4 ACTL10 CLDN7 SLX4 GLUD1 MRPS28 EMX1 FGFBP3 SLC61A1 VIPR2 MMAB NHERF1 NAA38 RSRP1 STMN3 MRPL9 CCKBR HYAL1 BAIAP2L2 TRABD2A ANKS3 GADD45G MYORG NEU3 ZNF672 CYP2W1 AHRR PRSS21 H3C7 ANKLE1 GSTP1 IFT27 ATOH7 ITIH1 FAT1 ZC3HC1 TBC1D17 SPEG SLC9A1 SDCBP2 SH2B1 KIFC3 PHPT1 GDF10 FSCN2 PCDHB5 RASSF1 GIPC3 KCNV1 CD37 NDUFA7 CHID1 FFAR4 LRFN4 ZNF668 TEN1 STX4 TELO2 SNED1 BCL6B GTPBP3 HS3ST6 B3GNT9 NELL2 CDK10 UBE2V2 SARS2 C2CD2L TIGD5 MTFP1 INA RIN2 LRRC56 MREG MYF5 RRM2 MKS1 NIT2 TOMM20L LAD1 MESP2 GEMIN2 SLC6A7 CITED4 PARVG COA5 CTSA ZNF799 KANK1 SOX15 H2BC9 SPCS2 SYN1 KCNK13 SLC22A1 INSIG1 SPMIP8 SPTAN1 H2BC13 PMFBP1 TFR2 VDAC2 GDF1 CHRNE OBSL1 HAUS2 DPEP1 MAP3K6 PREX2 MPST ANKRD2 EFCC1 ARMH4 PHOSPHO1 PFN1 SHCBP1L MAST1 DNLZ GALR3 PCSK5 PLXNB1 ZYX EPSTI1 NME3 NAXD RAPSN MIB2 SELENOS UROD GDF7 EPB41L3 ANKRD6 CNOT6L PAQR6 GNA14 PNPLA7 SIGLEC10 ACSL1 NTN3 SLC66A1 OLIG2 DDX19B ARRDC2 POLR3A CSKMT CRTAP ELP4 NDUFAF7 ZNF703 GPR158 VSTM2B NEUROG3 RUSC1 MT1H TMEM44 ALDH3B1 KLC3 MRPS34 EVX2 MZF1 MRNIP IRAG1 PPP1R3D SPAG4 FUT4 PROSER3 KLF1 CYP26B1 CCN2 SLC6A9 ERICH1 CUL9 C1QL1 KCNH6 TEAD2 SNX22 ADGRD2 IQCC UNC13B MTRR TMEM102 KCNK7 KLHL21 PTGER2 BARHL1 RPS6KA4 TPGS1 NLRP4 PRELID3A RPP21 DNAI1 ICAM5 NUDT19 PRSS33 USE1 TGIF1 PSMB10 HNRNPU POLE4 PITPNM1 MAGEL2 UQCC6 GALNT17 ACD GSN GRM6 CPT2 C9orf50 SLF2 FCSK HIRIP3 ISCA1 NLRC5 AMN KANK3 RASD1 MCOLN1 PTGER1 COL18A1 ARID3C OBSCN CYB5D1 PTPRN2 SFT2D3 ITGBL1 KCNQ4 TMPRSS9 DTNA LRRN4CL SCRT1 INTS1 ALDH16A1 MTHFD1 FNDC1 EEF1D HOXD1 GGN PLBD2 BOP1 NLRP6 CCDC57 IGSF22 PLPP2 WNT6 FZD1 DNA2 CD34 TREX1 PGBDF FREM3 MRPL43 PSD FAM13C BRICD5 SNTB1 S1PR3 C19orf53 LRIT1 ALMS1 TRIM11 TLX2 CHAC1 NOP9 STAB1 CHDH CFD SIX5 HSF4 ECH1 RARRES1 AKR7A2 DHX58 ADAMTS16 PCDHGA10 TMPRSS2 OGG1 B3GNT3 RCN3 GABBR1 COL7A1 SNAPC2 FBRSL1 FIZ1 CLDN23 PDLIM7 NPC2 PRODH2 DHH IQCE LCN10 CLUH AMPD2 NHSL2 CCND3 PRMT6 CREBZF KBTBD13 GALNT12 UCHL3 RAB44 ITGA3 DDHD1 HLA-F NFATC3 ESM1 IL17REL CYP1B1 ZNF511 PLEKHA7 CCR10 TTC38 PSKH2 MIDN GINS3 ZNF689 NDUFV1 TRIM35 HELQ DMRT3 NOL7 HOXA3 RSBN1 GPR157 ASIC3 SCRT2 HLA-A BHLHE41 HSP90AA1 PCDH20 POMT1 PRSS36 FOXB2 IGSF8 CARNMT1 MNT EML3 KLHL17 CBLN3 SLC16A5 TEKTL1 TMED4 BOK INPP5B SAMD10 TMEM151A KIAA1143 PEBP4 STAP2 P3H1 BHLHE23 RRBP1 PRRX2 SLC11A1 ASPDH CDKN2B CHLSN HTR7 CRIP2 CYP2A13 GLRX5 PROCR MKRN3 PSTK EVC2 LRRC26 KCNH2 LRRC38 DIPK1B ARMH1 YOD1 HBQ1 SIGLEC15 RPUSD3 HSPG2 DLEU7 TMEM128 TMEM190 DLL3 AHSA1 ANGPTL4 CORO6 NAALADL1 DRD4 KRTAP10-4 HERC6 DOK3 UNC45A RUNX1T1 COL27A1 CYP26A1 RNF150 PHOX2B MRPL17 TRAPPC2L CUL7 SLC66A3 LTK RLN2 ZIC3 HLA-B LMAN1 JMJD4 PPFIA4 ABCC8 HADH NIPAL4 AEBP1 GAL3ST2 MNAT1 ERCC1 UMOD ZFP41 BRSK2 FASTK BCKDK SLC67A1 ARHGEF26 NKX2-6 GIGYF1 MIF4GD DMAC1 SHC2 SLC49A3 AMIGO3 NTSR2 PNPLA5 ARTN TTC9C LACTBL1 THEM4 SPTBN5 OGDHL DHCR24 PGGHG FBLN7 DNMT1 SIVA1 CYP2E1 ITFG2 HR CELSR1 CD1D LTBP3 DDO NTAQ1 DNAH1 TDP2 FAM20A PDIA4 ZNF688 S1PR5 PRRT3 SPSB3 CFAP61 COPE MRFAP1L1 TRPM4 ZNF467 MATCAP1 PRLHR WNT10A SETMAR SELENOM RINL PTH2 GAREM2 KBTBD11 SLC10A4 DHRS11 ARHGAP28 RNF215 CEL WDR97 EPS8L1 SAYSD1 PPM1N ITGA2B CCER1 MYOM1 PCMTD1 PTPRN PPP1R3E LRRC45 PAQR4 OXA1L SLC6A11 MRPS2 TRADD DUS1L NPW SYNJ2 FADS1 DUSP15 PPA2 CDC20 PCNT CHPF SLC16A11 ACOT1 PASK FGF20 ADCY5 LHX3 MFSD2B DBX1 FBXO22 HOOK2 ZNF709 GGH APEH RPH3AL TMEM230 MRPS11 GLI1 SUGCT ASB2 FOXF2 SLC27A6 UBASH3A EHBP1L1 NCOR2 LAT RASAL3 ALOX15 NKX6-3 DNAAF4 IFT140 ITPK1 CALHM6 SNX20 MEGF11 C3orf62 NUMA1 PLD4 ANKMY1 HS3ST3A1 UBASH3B HMX2 PRAG1 RBCK1 ARHGEF39 TOR4A CYP24A1 PIERCE1 SLC15A3 GCM1 TMEM41A WNT1 GTF3C5 CLN3 FUT7 TSN CRB2 GSTO1 ROBO3 LSR SLC6A18 HDIP1 LRRFIP1 PANK1 TRIM62 MATCAP2 ZBTB7B STK35 RDH14 IGFBP2 TTC6 HDAC10 C1QTNF8 CORO1A TARBP1 LMTK1 EXOC3L4 GPR135 PGLYRP2 KY SPAG1 TGFB1I1 ALDH3A1 SEMA5B PLIN1 DLAT PTRH1 RASSF7 CHTF18 ACOT2 ING4 PANK2 OSCAR FEM1A NTF4 H2AJ MGAT4B GPR4 ESPNL AOX1 HS3ST3B1 RBM12B SYCE1L NDUFS3 FRMD4A ISYNA1 LAMA1 COX6A2 YARS2 RHCG TERF2 PI16 EHD4 ISL2 SPTBN2 LOXL1 SLC75A1 SERPINE1 GPRIN1 NMRK2 ARHGEF19 TSTD1 MCF2L SRD5A3 BEND5 RPL3L GALR1 CDC42EP5 POR ZDHHC20 CHUK RXYLT1 CENPT NPTX2 CLTB UCKL1 SLC35E1 ELL MC3R H2AC16 FDXACB1 WDR86 LY86 PLEC CTDSP1 AGMAT IKZF1 CORIN ITPRIPL2 PYURF CNOT11 MAPK3 CARD9 SGSH PEAR1 MYO15A MESP1 WTIP BST1 SEMA6C NPBWR1 DNAJB12 TRPT1 TTC16 IBA57 HSD17B14 LRP3 TRIM58 AXIN1 SMYD5 ANO7 KLF11 NGFR WDR11 C6orf136 CD79A ZNF784 POLR1A INAFM1 KIFC2 MLST8 SNU13 DENND6B MYBBP1A GPX4 MYADM ACSS3 IRX4 RXFP3 HS6ST2 CHSY3 IFRD2 A3GALT2 VAV3 TRIM46 BTBD17 LTC4S PTX3 TOM1 IFI30 NAT16 RHOBTB3 DNAAF3 KCNV2 KRI1 ARHGAP9 AGAP3 TPRN ZNF786 KLHL34 NKX2-4 GSAP CACNA2D4 EPDR1 KIAA1614 SLC25A6 MAZ TMX1 MBLAC2 PCSK4 DGCR8 FZD5 TTC19 REM2 TMED1 CAPS MIB1 GSC2 RASSF6 HOXD12 TPD52 MROH6 PCSK9 AVPR1A WNT16 TSFM NSMAF CES4A PDF MAN2B2 PRPF8 SLC27A3 PINK1 INSM1 ACOT4 SBF1 EMILIN1 GPR143 MNMIP1 ABHD15 TRAPPC5 PURB ADAMTS10 ADRA2B NAV2 ADRB1 ZNF648 ADRB3 SLC25A42 PACSIN2 LMNB1 LIME1 ESPN HSD11B1L TYSND1 WHR1 DCAF13 SVIL CCK LAYN NUDT17 HLA-DRB5 SPATA18 TM7SF2 SLC22A6 KLHL35 MMGT1 OTOP1 SLFN12L C1orf35 UNK SSTR1 LY6D CYP26C1 SLC5A2 ZNF593 ADAMTS15 WNT8B KLLN DNAJC30 PLPP7 DPEP2 ZFYVE19 RGS9BP SLC15A4 MOB3A TGFBR3L ERCC6L2 PYGM METTL17 DCHS2 ANKZF1 RPRM
